Paper: PMC11846969
Source: Rummagene, which extracts columns of genes from supplementary tables. Genes are given as human symbols even where the study used another organism, and not in the table's order.

Column: 43856_2025_750_MOESM2_ESM.pdf-0-GWAS_locus
Genes (9): AP3S2, GRB14, HMG20A, HNF4A, IGF2BP2, SGCG, ST6GAL1, TMEM163, VPS26A

Column: 43856_2025_750_MOESM2_ESM.pdf-1-Gene_Locus
Genes (7): ABCC8, ANPEP, DDX50, HK1, HNF4A, KCNJ11, SLC38A11

Column: 43856_2025_750_MOESM4_ESM.xlsx-Supplementary_Data_1-Unnamed_2; 43856_2025_750_MOESM5_ESM.xlsx-Supplementary_Data_2-Unnamed_1
Genes (8): ABCC8, ANPEP, DDX50, GRB14, HK1, HNF4A, KCNJ11, SLC38A11

Column: 43856_2025_750_MOESM8_ESM.xlsx-Supplementary_Data_5-Unnamed_2
Genes (838): ABCA4, ABCA8, ABCB11, ABCC1, ABCC5, ABCG2, ABCG8, ABHD6, ABL1, ABLIM2, ABTB2, ACACB, ACADL, ACADM, ACAN, ACOXL, ACTR3B, ADAM12, ADAM17, ADAMTS12, ADAMTS16, ADAMTSL1, ADCY10, ADCY2, ADCY3, ADGB, ADGRE2, ADGRL3, ADK, AGAP1, AGBL4, AGK, AHSA1, AJAP1, AK5, AKAIN1, AKAP13, AKAP6, AKAP7, AKAP9, AKNAD1, ALDH1L1, ALOX5, ALPK1, ANKFN1, ANKRD18B, ANKS3, ANO2, ANO4, ANXA10, ANXA11, AOPEP, APBA1, APCDD1, APCDD1L, APOA5, AQR, ARFGAP3, ARHGAP15, ARHGAP21, ARHGAP44, ARHGEF10, ARHGEF28, ARHGEF3, ARID4B, ARL15, ARMH3, ARMH4, ARNT, ARRB1, ASAP2, ASB2, ASIC2, ASTN2, ATAD2B, ATE1, ATG7, ATOSB, ATP10B, ATP2B4, ATP2C2, ATP6V1C2, ATP8B1, ATP9A, AUTS2, BACH2, BCAT2, BCKDHA, BCL2, BICD1, BMAL1, BMP5, BMP6, BMP7, BMPR1B, BORCS8-MEF2B, BPIFB6, BRD7, BRINP1, BSPH1, BTAF1, C10orf88, CACNA1D, CACNA1I, CACNA2D3, CACNB2, CACNG7, CAMK2A, CAMTA1, CANT1, CAPN13, CAPN14, CARD19, CATSPERG, CCDC148, CCDC175, CCDC27, CCDC85A, CCN4, CCSER1, CD164, CD5, CD74, CD9, CDH12, CDH13, CDH15, CDH18, CDH6, CDYL2, CELF2, CELSR1, CELSR2, CENPP, CEP128, CERS6, CFAP221, CFAP299, CFAP57, CHCHD10, CHD7, CHIA, CHRM3, CHST10, CHST12, CHST3, CHST8, CHSY3, CIROZ, CLIC5, CLNK, CLSTN2, CLVS1, CNBD1, CNIH3, CNTN4, CNTN5, CNTN6, CNTNAP2, CNTNAP5, COBL, COL13A1, COL18A1, COL24A1, COL25A1, COL26A1, COL4A1, COL4A4, COL5A1, COLEC10, COLEC12, COMMD6, CORO2B, COX7B2, CPNE4, CPT2, CR1L, CRADD, CREB3L2, CREB5, CRPPA, CRYAA, CSGALNACT1, CSMD1, CSMD2, CSMD3, CSRNP3, CTNNA1, CTNNA2, CTNNA3, CTNND2, CTSS, CUBN, CUX1, CUX2, CWH43, CYB5R2, CYP2R1, CYP2S1, CYP4A11, CYP4B1, CYP7B1, CYRIA, DAPK1, DCC, DCDC1, DCPH1, DENND3, DGCR8, DGKB, DGKG, DGKI, DGLUCY, DHRS2, DIPK1C, DISP1, DLG2, DLGAP1, DLGAP2, DNAAF8, DNAH11, DNAH17, DNAH2, DNAH7, DNAJA3, DNAJC17, DNER, DNMBP, DOCK10, DOCK4, DOCK6, DOCK8, DPP10, DPPA2, DPY19L1, DPY19L4, DRC11, DSCAM, E2F1, E2F8, EDIL3, EFCAB11, EFR3B, EHD4, ELAPOR1, ELAVL4, ELMO1, ELP4, ELP6, EMP1, ENDOV, ENOX1, ENTREP2, EPHA8, EPHB1, EPM2A, ERICH6, EVA1C, EVC2, EYS, F13A1, FAM114A1, FAM151B, FAM162B, FAM163A, FAM171A1, FAM178B, FAM184A, FAM184B, FANCC, FANCI, FARS2, FAT3, FBRSL1, FBXL13, FBXO46, FBXW8, FECH, FER, FERMT1, FGF14, FHIT, FHL2, FHOD3, FMN1, FN1, FOCAD, FOXP1, FOXP2, FREM3, FRK, FSHR, FSTL5, FUT9, FYB1, FYN, GAB1, GAB4, GABBR2, GABRG3, GALNT1, GALNT14, GALNT2, GAPVD1, GARIN1B, GDAP1, GJA8, GLI2, GLI3, GLIS3, GLP1R, GLRA3, GLT1D1, GNA12, GOLGA4, GOLGA8B, GPATCH2, GPC5, GPC6, GPD1L, GPM6A, GPR137B, GPR149, GPR161, GPR39, GRIA4, GRID2, GRIN2A, GRIP2, GRM1, GRM4, GRM5, GRM7, GRM8, GSAP, GSDMC, GTF2H3, GXYLT1, GXYLT2, HDAC2, HECW2, HEXB, HHAT, HIVEP3, HLA-DRB5, HMCN2, HPS1, HS2ST1, HS3ST4, HS6ST3, HSPBAP1, IAH1, IFT88, IGSF22, IGSF9B, IL18RAP, IL1RAP, IL7R, IMMP2L, INO80, INPP4B, INSC, IQSEC3, IRF4, ISX, ITPR2, ITPRID1, JAKMIP1, JARID2, JHY, KANSL1, KATNAL1, KAZN, KCNAB1, KCND3, KCNJ3, KCNMA1, KCNQ1, KDM4C, KHDRBS2, KIAA1614, KIF13A, KIF13B, KIF26B, KLF12, KLHDC7A, KLHL1, KLHL24, KLHL5, KLK15, KRTAP9-2, KSR2, L3HYPDH, L3MBTL4, LARS2, LDB2, LDLRAD3, LIMCH1, LINGO2, LIPM, LMNB1, LMX1A, LOC400499, LRBA, LRFN2, LRGUK, LRIG2, LRMDA, LRP11, LRRC25, LRRC38, LRRC49, LRRC8A, LRRIQ1, LRRTM4, LSP1, LTBP1, LUZP2, LYPD6B, MACROD2, MAGI2, MALRD1, MAML2, MAML3, MAP1A, MAP2K6, MAP3K1, MAP3K7, MAPK13, MARCHF1, MARCHF11, MARCHF5, MARK4, MAST4, MAT1A, MCF2L, MCF2L2, MDGA2, MEAK7, MED24, MEGF11, MEMO1, METTL24, MGAT5, MGRN1, MICU1, MINDY4B, MLLT3, MMP21, MNAT1, MND1, MOB3B, MPZL1, MRE11, MRM1, MRPL28, MSH3, MSR1, MT1B, MTCL3, MUC17, MYCL, MYO10, MYO1D, MYO1E, MYO3A, MYO3B, MYO5B, MYO7B, MYO9A, MYRIP, NAALADL2, NALCN, NALF1, NANS, NBAS, NCK2, NCKAP5, NCOR2, NDUFAF4, NEBL, NEDD4L, NEDD9, NEGR1, NELL1, NEURL4, NFAT5, NFIB, NIBAN1, NIBAN2, NIN, NIPAL2, NKAIN3, NLRP5, NNMT, NOL4L, NOM1, NOS1AP, NOS2, NPAS3, NRF1, NRG3, NRROS, NRXN3, NSUN7, NTM, NTNG2, NUB1, NUDT9, OAF, OLFM4, OOSP2, OPCML, OR52K2, OR7C1, OSBPL1A, OTUD7A, P2RX3, PACRG, PACS1, PACS2, PADI2, PAFAH1B2, PAK2, PAK4, PAK5, PAPPA, PAQR5, PARD3, PARD3B, PCCA, PCDH15, PCDH9, PDE1A, PDE4D, PDS5A, PDZRN3, PDZRN4, PELI2, PHETA1, PHF14, PHTF2, PIEZO2, PIGZ, PITPNC1, PLCB1, PLCE1, PLCL1, PLEKHG1, PLPPR1, PLSCR4, PLXDC2, PLXNA4, PODXL, PPARGC1A, PPCDC, PPFIBP1, PPHLN1, PPIL6, PPL, PPM1F, PPT1, PRAMEF4, PRCP, PRDM2, PREX2, PRKAG2, PRKAR1B, PRKCQ, PRKCZ, PRKD1, PRKG1, PRKN, PRMT7, PRSS54, PSD3, PTCH1, PTCHD3, PTPRD, PTPRG, PTPRN2, PTPRT, PUS10, QSER1, RAB3C, RANBP17, RARB, RASA3, RASA4, RASGRF2, RBFOX1, RBFOX3, RCAN2, REEP6, RET, RFX8, RGS5, RGS6, RGS9BP, RIMS1, RIPOR2, RNF103-CHMP3, RNF213, RNF24, RO60, ROBO1, ROBO2, ROR2, RORA, RP1L1, RPN2, RPS6KA2, RPTOR, RSBN1L, RSPO3, RSU1, RYR3, SAMD4A, SANBR, SARDH, SCAPER, SDC2, SDCCAG8, SDK1, SDK2, SEC14L1, SEMA5A, SEMA5B, SERGEF, SETBP1, SETD2, SGCG, SGCZ, SGK2, SGPL1, SH3RF3, SHB, SHISA9, SHISAL1, SHOC2, SIDT2, SLC12A7, SLC13A1, SLC17A1, SLC1A2, SLC22A15, SLC22A23, SLC22A24, SLC22A25, SLC22A9, SLC24A3, SLC25A13, SLC25A21, SLC25A26, SLC26A8, SLC27A2, SLC2A12, SLC2A13, SLC2A9, SLC35E4, SLC35F2, SLC35G5, SLC38A12, SLC38A8, SLC39A11, SLC49A4, SLC4A10, SLC4A4, SLC5A12, SLC66A3, SLC8A1, SLC9A9, SLCO1C1, SLCO3A1, SLIT1, SLIT3, SMARCA4, SMG1, SMIM35, SMO, SMYD3, SNPH, SNX4, SORCS1, SORCS2, SORCS3, SOX5, SP140, SPAG16, SPAG17, SPATA17, SPMAP2, SPMIP2, SPOCK1, SPOCK2, SPOCK3, SPP2, SPPL3, SQLE, SQSTM1, SRGAP3, SRM, SSMEM1, ST3GAL3, ST8SIA2, STAM, STARD13, STIM1, STK32A, STPG2, SUCLG2, SUGCT, SULF1, SYN3, SYNE1, SYNPR, SYPL1, SYT1, SYTL2, TAAR2, TAF1B, TAFA2, TANC2, TANK, TBC1D1, TBC1D22A, TBC1D9, TCF7L2, TDRD12, TDRD9, TEAD1, TEKT5, TENM2, TENM4, TEP1, TESC, TG, TGFBI, TGS1, THBD, THRB, THSD4, TIAM1, TIGD2, TLL2, TLN2, TMC2, TMEM117, TMEM132D, TMEM150B, TMEM156, TMEM196, TMEM44, TMTC2, TNRC18, TNRC6A, TOR1AIP1, TOX2, TP53BP1, TP63, TPRG1, TRABD2B, TRAK1, TRAPPC9, TRIM2, TRIM35, TRIM48, TRIM56, TRMT9B, TRPC3, TRPM3, TRPM8, TRUB1, TSC22D1, TSPAN10, TSPAN18, TSPAN9, TTC16, TTC24, TTC39B, TUBGCP6, TUFT1, TWIST2, TXNRD2, UBAP2L, UBE3D, UGT2B4, UMAD1, UMODL1, UNC13C, UNC5C, UPK1B, UTRN, VAV2, VEPH1, VIPAS39, VIPR1, VSTM4, VWA1, VWA8, WDFY3, WDR19, WDR93, WIPI2, WNT9B, WT1, WWOX, WWTR1, XPR1, XRCC4, YAF2, YAP1, YBX3, YES1, YPEL1, ZBTB20, ZBTB7A, ZBTB7C, ZBTB8A, ZC3H18, ZFHX4, ZHX2, ZNF286A, ZNF34, ZNF500, ZNF600, ZNF609, ZNF621, ZNF664-RFLNA, ZNF678, ZNF7, ZNF718, ZNF845, ZNRF3, ZNRF4, ZP3, ZSCAN30, ZSCAN9

Column: 43856_2025_750_MOESM9_ESM.xlsx-Supplementary_Data_6-Unnamed_2
Genes (590): ABCA3, ABCB11, ABCC9, ABLIM1, ACAD9, ACSBG2, ACSM1, ACSM5, ACSS3, ADAM18, ADAMTS6, ADAMTS9, ADAP1, ADARB2, ADCY5, ADCY7, ADCY8, ADGRB3, ADGRD1, ADGRL2, ADORA1, AFMID, AGBL1, AJAP1, AKT2, AKT3, ALG12, ALK, ALKBH8, ANK1, ANKRD29, ANKRD30B, ANKS1B, ANLN, ANO3, ANO6, ANXA13, AP2B1, AP3B1, APP, ARAP1, ARHGAP10, ARHGAP18, ARHGAP24, ARHGAP28, ARHGAP42, ARHGAP44, ARHGEF26, ARID5B, ASCC1, ASIC2, ASXL3, ATP8B1, BAX, BBS5, BBX, BCAT1, BICD1, BIN1, BLOC1S4, BMP6, BOC, BRPF3, BTBD16, C2orf76, C4orf50, CA5A, CACNA1D, CACNB2, CADM2, CADM3, CADPS, CALN1, CAMK2D, CCDC13, CCDC141, CCDC38, CCDC85C, CD109, CD5, CD80, CD8B2, CD96, CDK12, CELF2, CEP112, CEP164, CFAP54, CHAT, CHL1, CHSY3, CHTOP, CIMIP5, CIROZ, CLEC3A, CLHC1, CLMP, CLTCL1, CMKLR2, CNIH3, CNOT6, CNTN1, CNTN2, COL23A1, COL24A1, COL25A1, COL26A1, COL4A2, COL6A2, CPM, CPVL, CRADD, CREB5, CRYBG3, CTDSPL, CUX2, CYP2C9, DCC, DCHS2, DDAH1, DEFB129, DENND11, DENND1A, DEPDC5, DGCR2, DGKB, DGUOK, DHX16, DISP3, DLC1, DLG2, DLGAP2, DMXL2, DOCK1, DOCK4, DOCK6, DOCK8, DPP10, DRC7, DSCAM, DSCAML1, DSE, DSTYK, DUOX1, DYNC1I2, DYNC2H1, DYRK1A, EDIL3, EEA1, EEPD1, EFL1, EHBP1, ELL2, ELOC, ENOSF1, EPHB1, EPHX2, EPM2A, ERC1, ERGIC1, ERICH1, EXOC2, EXOC4, EXT1, EYA1, FABP6, FAM135A, FANCA, FANCC, FANCI, FAT3, FBH1, FBXO25, FCHO1, FDFT1, FGF1, FGF14, FHIP1A, FKBP15, FLNB, FMN1, FNBP4, FNDC3B, FOXC2, FOXI1, FOXK1, FOXN2, FOXN3, FRAS1, FRMD3, FSTL5, GABBR2, GABPA, GABRB2, GALNT10, GAS7, GLDN, GMPR, GNA14, GOSR1, GPATCH2, GPLD1, GPSM2, GRHL2, GRID1, GRIK2, GRM4, GUCY1A1, H2BC5, HACE1, HBS1L, HCN1, HECTD1, HELB, HEXB, HHLA1, HIVEP3, HLCS, HLF, HS3ST3A1, HS6ST3, HSD17B11, HSD17B3, HSD17B4, HTRA1, IAH1, IBA57, ICA1, IFI27L1, IFRD1, IGF2BP2, IGSF5, IKZF3, IL19, IL1RN, IMMP2L, ING2, INSC, IPO11, IPPK, IQCM, IRAK3, ITGA11, ITGB3, JAM2, JAML, JAZF1, JMJD1C, KANK4, KCNAB1, KCNH5, KCNMA1, KIAA1328, KIF16B, KIF17, KIT, KLF12, KLHL20, KLHL32, KRABD5, LAMA1, LAMA3, LAMA4, LARGE1, LARP1, LBP, LCLAT1, LCOR, LCT, LDB2, LDLRAD4, LGR5, LIN52, LMNB1, LPIN1, LRBA, LRMDA, LRP1B, LRRC4C, LRRC7, LRRN4, LRRTM4, LUM, LZTFL1, LZTS1, MAGI1, MAJIN, MALRD1, MAP3K7CL, MAPKAP1, MAPRE2, MCC, MDFIC2, ME1, MEAK7, MED12L, MEIKIN, MEIS2, MEOX2, METTL4, MGAM, MICAL2, MLLT3, MME, MMP16, MOB3B, MREG, MRLN, MROH9, MRPL58, MS4A4A, MSI2, MTARC2, MTBP, MTCH1, MTUS1, MUC4, MYO1E, NALF1, NBEA, NCALD, NCAM1, NCEH1, NCOA1, NDRG1, NIBAN2, NIN, NIPAL3, NLGN1, NLRP11, NPAS3, NPLOC4, NR1H3, NR2C1, NRG1, NRG3, NSMAF, NTN4, NTRK2, NUCB2, NUDT9, NXPH2, OCA2, OGFOD1, OR10H4, OXR1, P2RX2, PAK2, PAK5, PAQR5, PARD3B, PARP8, PARVB, PAX7, PCNT, PCSK5, PDE10A, PDE5A, PDIA4, PDSS2, PHC1, PHF14, PHLDB1, PIGK, PIGZ, PIK3C3, PKP3, PLA2G4A, PLA2G4E, PLCH1, PLCL2, PLEKHA3, PLOD2, PLPPR1, PLXNA2, PMS2, POM121L2, PON2, PPFIBP1, PPM1L, PPP2R2B, PRDM4, PREX2, PRKAR2B, PRKN, PRR5L, PSMA1, PSMF1, PTGER2, PTPDC1, PTPN5, PTPRK, PTPRS, PTX4, PXK, QTMAN, R3HDM2, RABGAP1L, RALYL, RAPGEF5, RASA3, RASGEF1A, RASGRF2, RBL2, RBM38, RBM46, RBP5, RBPMS, RELN, RERE, RFTN2, RFX7, RGS2, RGS6, RHOU, RILPL1, RIPOR2, RMND1, RNASEH1, RNF138, RNF144B, RNF150, ROS1, RRP8, RSPO1, RSPO2, RSPO3, RSRC2, RYR2, RYR3, SACK1B, SAMD4A, SBF2, SCAF11, SCARB1, SCN3A, SCRG1, SDK1, SEC23A, SEMA5A, SEMA6D, SEPHS2, SESN1, SFXN5, SGCG, SGCZ, SH3BGRL2, SHOC1, SIGIRR, SIPA1L3, SLAIN2, SLC12A7, SLC1A7, SLC20A1, SLC20A2, SLC24A2, SLC25A4, SLC26A5, SLC2A14, SLC2A9, SLC31A1, SLC36A1, SLC37A1, SLC39A14, SLC4A4, SLC5A8, SLC9B1, SLCO3A1, SMAD6, SMARCC2, SMARCD1, SMG1, SMPD3, SNTG2, SNX13, SNX25, SPARCL1, SPATC1L, SPHKAP, SPOCK3, SPTBN5, SRPK2, SSBP2, SSPN, ST3GAL1, ST6GAL1, STAC, STARD13, STIM2, STOX2, STX8, SUFU, SV2B, SWAP70, TACR1, TANC2, TAS1R2, TASOR2, TAX1BP1, TBC1D1, TBC1D16, TBC1D2, TBC1D9, TCF12, TCF7L2, TEKT5, TERB1, TFCP2L1, TFG, TGFBR2, TGFBR3, THADA, THEMIS, TIMELESS, TIMM23, TMC1, TMED10, TMEM109, TMEM131, TMEM132B, TMEM150C, TMEM156, TMEM161A, TMEM178B, TMEM245, TMEM53, TMEM62, TMEM64, TMOD1, TNIK, TNS1, TNS3, TP53BP1, TPSD1, TRABD2B, TREML2, TRIM14, TRIM35, TRIM67, TRMT44, TRPM1, TRPM4, TSC22D1, TSPAN10, TSPAN32, TTC28, TTLL8, TTN, TUBA1C, TUT4, TWIST2, TXNRD1, TYMS, UBAC2, UBE2E2, UBE3C, UBN1, USP22, UTP6, VNN1, WDFY2, WDFY4, WDR7, WDR93, WIPF1, XKR4, XRCC4, XRCC5, YEATS2, YTHDC2, ZBTB20, ZC3H11B, ZFYVE9, ZHX2, ZMAT4, ZNF236, ZNF254, ZNF277, ZNF385D, ZNF426, ZNF507, ZNF521, ZNF536, ZNF618, ZNF678, ZNF704, ZNF710, ZNF804B, ZNF865, ZUP1
